Paper: PMC13722294
Gene lists read by software from the paper's tables and supplementary files (Rummagene). Names were converted to human gene symbols, whatever the organism studied; row order is not kept.

Column: pgen.1012351.s012.xlsx-BETA_minus_lost_peak-Unnamed_5; pgen.1012351.s012.xlsx-BETA_minus_lost_peak-Unnamed_14
Genes (272): AAGAB, ABCA1, ABL2, ACAP1, ACMSD, ACOT7, ACOX1, ACVR1B, ADGRG6, ADGRG7, ALKBH8, APH1B, APLP2, APRT, AREL1, ARSI, ATP2B4, AUP1, AXL, B3GNT8, B4GALNT2, BAG4, BCKDHA, BFSP1, BMP6, C2orf81, C5orf24, C9orf72, CALML4, CAMK2A, CARMIL1, CBX6, CCDC9B, CCNH, CD38, CDH3, CDK3, CDT1, CELA3A, CELA3B, CENPA, CEP192, CFAP210, CFAP299, CFAP92, CHL1, CHRNB3, CHST7, CIB3, CLEC12B, CLEC9A, CLIP2, CLN6, CLUH, CMKLR2, COQ5, CPEB3, CREB5, CSGALNACT2, CTH, CYFIP1, CYP2E1, CYP2S1, DAP3, DCAF4L1, DDX59, DHDDS, DHRS3, DISP2, DNAAF2, DNAJA4, DNAJC17, DNMBP, DOK1, DPCD, DQX1, DSTN, DTHD1, DUSP7, EBPL, EDEM2, EEA1, EFCC1, ELMOD1, ENSA, EPB41L4A, EPCAM, ERCC1, ERICH2, EXOSC5, EXOSC7, FAM133B, FAM20A, FAM217A, FAM32A, FCF1, FGF1, FLG2, FOSB, FRMD4B, GPATCH11, GPRC5B, GREB1L, GSAP, GSK3B, HAPSTR1, HEATR5B, HK1, HNF1A, HSH2D, HTRA2, IDI1, IGSF6, IL1A, IL1R1, IL1R2, IL33R, ILRUN, INAFM2, INO80B, IQCH, ISM1, ITPRIPL2, JMJD7, JMJD7-PLA2G4B, KCNN4, KCTD11, KIF13B, KIF3C, KLF11, KLHL42, KNTC1, LAMC2, LAYN, LBX2, LHPP, LIN28A, LMNA, LMO3, LOXL3, LRAT, LSM1, MAN2A1, MANSC4, MAP7D1, MAS1L, MATCAP2, MBNL1, MED4, MEX3A, MGAM, MITF, MMP1, MMP10, MOCOS, MOK, NAA25, NCAPG2, NDFIP2, NEURL4, NKX1-2, NKX2-8, NMU, NOS1AP, NRP2, NUDT16L1, OAF, OAT, OPN5, ORC2, PARD6B, PCGF1, PCYOX1, PCYT1A, PDCL2, PDP1, PEG10, PHGR1, PHOSPHO2, PHOSPHO2-KLHL23, PIEZO1, PIK3IP1, PLCXD3, PLEKHG6, PLPPR5, POLE2, POLL, POPDC3, POU2F3, PPP1R14D, PRPSAP1, PRPSAP2, PSG1, PSG6, RAB10, RAB22A, RAB31, RBCK1, REV1, RFX8, RGS2, RHBG, RIOK2, RND3, RNF10, RNF19B, RSRC2, RTKN, S100PBP, SERPINB13, SERPINE1, SGCE, SH3BP4, SH3RF1, SLC13A4, SLC2A14, SLC30A9, SMAD3, SMAD5, SMG9, SMO, SNRPD1, SP3, SPHK1, SPINK2, SPINT1, SRC, SSC4D, STAR, STK3, STMN4, STOM, STX4, SYAP1, TBC1D16, TEN1, TGM4, THBS2, TIA1, TLX2, TMEM250, TMEM42, TMEM91, TMEM95, TNK1, TNRC6B, TRAF5, TRAFD1, TRAPPC3, TRDMT1, TRIB3, TRIM56, TRPC4AP, UBE2U, UMODL1, USP25, VIM, WDR37, WDR54, YARS1, YY1AP1, ZCCHC8, ZDHHC3, ZFHX4, ZFP36L1, ZFYVE19, ZNF281, ZNF646, ZNF668, ZNF674, ZP3, ZRANB2

Column: pgen.1012351.s012.xlsx-BETA_minus_gained_peak-Unnamed_5; pgen.1012351.s012.xlsx-BETA_minus_gained_peak-Unnamed_14
Genes (401): ABHD12, ABHD2, ABLIM1, ACSM1, ADAM17, ADIG, ADORA1, ADRA1D, AGAP3, AGRP, AGXT, AKT2, ALDH3A1, ALOX5AP, ALPL, ANKRD62, ANTXRL, APOBEC3A, APOBEC3A_B, APOBEC3B, APOL5, APPL2, ARHGAP40, ARHGEF17, ASCC2, ATP6V0D1, AXIN1, BBLN, BCL9L, BRD3, BTBD16, BTBD2, C1QTNF1, C1orf105, C1orf210, C6orf132, C6orf89, CA12, CABYR, CACHD1, CALML4, CAMK2G, CAMP, CAMSAP1, CANT1, CAPN12, CARD10, CARM1, CASP14, CCDC57, CCDC83, CCL17, CD151, CD24, CDC27, CDC42EP2, CDK2, CDK5, CEACAM20, CHGA, CHKA, CIAO1, CIBAR2, CIITA, CIROZ, CLCNKB, CLDN16, CLDN4, CLDN8, CLEC3B, CLIP4, CLK1, CLRN2, CLRN3, CMBL, CNFN, CNIH3, CORO7, CORO7-PAM16, COXFA4L3, CPEB2, CPT1A, CRACR2B, CREG1, CSF3R, CSRP1, CX3CL1, CXCR5, CYB5R5, CYLD, CYP4F12, CYP4F3, CYP4F8, DCUN1D1, DDX6, DELE1, DGKA, DIDO1, DNAAF9, DOCK1, DPF2, DTX2, DUSP8, EDF1, EGR4, EPHB6, EPPIN, EPPIN-WFDC6, ESPN, EZH1, FAM131C, FAM219B, FANCF, FASTK, FAU, FBXO41, FGD3, FMO1, FRY, FUBP3, FXYD2, GDAP1, GGACT, GID8, GINS1, GJD3, GLRX, GNA11, GNA15, GPATCH1, GPR37L1, GRAMD2A, GRHL1, GRIK4, GRINA, GSN, GSTA5, GSTK1, HADH, HDAC2, HEATR6, HES2, HPDL, HRK, HSPB1, IGFBP7, INF2, ISG20, ITPKA, ITPRIPL1, JADE2, JPH1, KAZN, KCNK5, KCNS1, KCTD14, KIFC3, KLHDC8A, KRT14, KRT16, KRT17, KRTAP5-1, LALBA, LCN2, LGALS3, LGALS3BP, LIPE, LITAF, LMX1B, LNX1, LRRC55, LTK, MAB21L4, MAFK, MED24, MEF2D, MELK, MESP1, MESP2, METTL27, MFNG, MFSD2A, MICALL2, MKNK2, MPI, MRGPRX2, MRPL33, MRPL37, MRPL49, MRPS15, MSRB2, MTAP, MUC2, MUTYH, MYCL, MYEOV, MYL4, MYO18B, MYO7A, MYOG, N4BP3, NACAD, NANOS1, NCAPH, NCF2, NCMAP, NEK10, NFATC4, NHP2, NID2, NIF3L1, NLRP1, NOD2, NR1D1, NUP98, NYNRIN, OMP, OR10H1, OR10H5, OR1I1, OR1K1, OR1L6, OR52M1, OR5C1, OR5K1, OR5K2, OR8S1, P4HA2, PADI2, PANO1, PAPLN, PARP10, PAX8, PCGF5, PDK4, PDZD8, PDZK1IP1, PEF1, PEX11G, PGAP2, PHLDA2, PHLDA3, PHYHIP, PIAS1, PIDD1, PIGC, PLA2G2C, PLA2G4D, PLD6, PLEC, PMEL, PNPLA2, PNPLA3, PNPLA5, POLR2L, POMK, PPARD, PPARGC1B, PPCDC, PPIL3, PPL, PPM1A, PPP1R11, PPP1R9B, PREP, PSAP, PSMG3, PTGES2, PTPN3, PTPRE, PWWP2B, PXMP4, PYM1, RAB5B, RABGAP1L, RABGGTA, RALGDS, RAMP2, RAPGEF4, RARA, RASEF, RASSF5, RASSF9, RFX7, RHOG, RHPN2, RIOK3, RMDN2, RMND5B, RND3, RNF24, RNF39, RPLP2, SAA1, SAA2, SAA2-SAA4, SAA4, SAMD14, SAXO5, SCAI, SCAMP2, SCARA5, SCNN1B, SEC14L5, SECTM1, SEMA5B, SERPINB9, SGCA, SH2D6, SH3PXD2B, SLC16A3, SLC17A3, SLC17A9, SLC25A18, SLC25A22, SLC28A1, SLC35D4, SLC47A2, SLC4A2, SLC9A8, SLCO4A1, SMIM15, SNPH, SNTB1, SOCS1, SPDYC, SPEG, SPINT3, SPNS2, SULF2, SYNC, SYNE2, SYVN1, TAS2R40, TBC1D22B, TC2N, TCERG1, TEC, TENT5B, TEX19, TFF1, TGM1, TGM5, TGM7, THRA, TIMM29, TINF2, TLN2, TMC5, TMEM125, TMEM127, TMEM177, TMEM184A, TMEM217, TMEM270, TMIGD1, TMPRSS3, TMUB1, TOB2, TOE1, TP53INP1, TRAF2, TRIM31, TRNP1, TRPM1, TRPV4, TRPV6, TSPAN4, TTC39C, TVP23A, TXNDC2, UBASH3A, UBR4, UBXN10, UMODL1, UPK3B, UTS2R, VANGL1, VAPA, VASN, VPS25, VSTM2L, WDR26, WFDC12, WFDC5, WFDC6, WIPI1, WLS, WNK2, WNK4, WNT3A, XDH, YIPF2, YWHAE, ZKSCAN4, ZNF341, ZNF44, ZNF529, ZNF589, ZNF629, ZSCAN9

Column: pgen.1012351.s012.xlsx-lost_peak_gene_ex-Differential_expression_of_genes_associated_with_shared_Lost_Peaks_log2FC
Genes (59): ABL2, ACOT7, ACOX1, APH1B, AREL1, BFSP1, C9orf72, CHL1, CLN6, DQX1, DUSP7, EPB41L4A, FAM32A, FCF1, FGF1, GPRC5B, GSAP, HAPSTR1, IDI1, IL1A, INAFM2, KCTD11, KIF3C, KLF11, KLHL42, LAMC2, LRAT, MAN2A1, MBNL1, MEX3A, NCAPG2, NDFIP2, NKX1-2, NRP2, OAT, PIEZO1, POU2F3, RAB22A, RAB31, RND3, SERPINB13, SERPINE1, SH3RF1, SLC30A9, SMAD3, SMO, SPHK1, SPINT1, SRC, STK3, STOM, TGM4, THBS2, TRIB3, TRIM56, USP25, WDR37, ZFHX4, ZNF281

Column: pgen.1012351.s012.xlsx-gained_peak_gene_ex-Differential_expression_of_genes_associated_with_shared_Gained_Peaks_log2FC
Genes (101): ABHD12, ABHD2, ALPL, ARHGAP40, ASCC2, AXIN1, BBLN, C1orf210, CA12, CAMK2G, CARM1, CASP14, CD151, CIAO1, CLDN8, CLK1, CMBL, COXFA4L3, CPEB2, CPT1A, CSRP1, CYLD, CYP4F12, CYP4F3, DDX6, DGKA, DNAAF9, DOCK1, DPF2, EPHB6, FBXO41, FUBP3, GLRX, GRHL1, GRINA, GSN, GSTK1, HADH, HRK, INF2, JADE2, KCNK5, KRT16, LCN2, LGALS3, MEF2D, MFSD2A, MKNK2, MSRB2, MTAP, MYEOV, N4BP3, NANOS1, NCF2, NID2, NLRP1, NOD2, PADI2, PAPLN, PDK4, PDZK1IP1, PHLDA2, PIGC, PLD6, PNPLA2, PPL, PPM1A, PPP1R9B, PREP, PSAP, RABGAP1L, RABGGTA, RALGDS, RASSF5, RHOG, RHPN2, RMND5B, RND3, SAA1, SAA2, SCAMP2, SECTM1, SH3PXD2B, SLC4A2, SLC9A8, TBC1D22B, TGM1, TGM5, TLN2, TMC5, TMEM217, TMPRSS3, TP53INP1, TTC39C, VAPA, VASN, VSTM2L, WIPI1, WLS, WNK2, YWHAE

Column: pgen.1012351.s012.xlsx-lost_peak_ATAC_and_RNA-Differential_expression_and_ATACseq_read_signal_of_genes_associated_with_shared_Lost_Peaks_log2FC
Genes (34): ACOT7, APH1B, BFSP1, C9orf72, CLN6, DQX1, DUSP7, EPB41L4A, FGF1, GPRC5B, GSAP, IL1A, KLHL42, LAMC2, MBNL1, NCAPG2, NDFIP2, NRP2, PIEZO1, POU2F3, RAB22A, RND3, SERPINB13, SERPINE1, SH3RF1, SMAD3, SMO, SPHK1, SRC, STK3, TGM4, THBS2, WDR37, ZFHX4

Column: pgen.1012351.s012.xlsx-gained_peak_ATAC_and_RNA-Differential_expression_and_ATACseq_read_signal_of_genes_associated_with_shared_Gained_Peaks_log2FC
Genes (61): ABHD12, ABHD2, ALPL, ARHGAP40, ASCC2, AXIN1, CAMK2G, CARM1, CLDN8, CLK1, CMBL, CPEB2, CPT1A, CSRP1, CYP4F12, CYP4F3, DOCK1, EPHB6, FUBP3, GLRX, GSN, GSTK1, HADH, HRK, JADE2, KCNK5, KRT16, LCN2, LGALS3, MEF2D, MKNK2, MTAP, MYEOV, N4BP3, NCF2, NID2, NLRP1, PADI2, PAPLN, PDK4, PDZK1IP1, PNPLA2, PPL, PPP1R9B, RALGDS, RMND5B, RND3, SAA2, SH3PXD2B, SLC9A8, TGM1, TLN2, TMC5, TMEM217, TMPRSS3, TTC39C, VAPA, VSTM2L, WIPI1, WLS, WNK2

Column: pgen.1012351.s012.xlsx-Gained_peak_motifs-Feature_annotation_for_results1; pgen.1012351.s012.xlsx-Gained_peak_motifs-Feature_annotation_for_results2
Genes (115): ATF1, ATF2, ATF7, BCLAF1, BRF1, BRF2, CEBPA, CEBPB, CEBPD, CEBPG, CNOT3, CTCF, DNMT1, E2F1, E2F3, E2F6, EHF, ELF1, ELF2, ELF3, ELF4, ELF5, ELK1, ELK3, ELK4, ERF, ERG, ESRRA, ETS1, ETS2, ETV1, ETV2, ETV3, ETV4, ETV5, EZH2, FEV, FLI1, FOSL2, GABPA, GRHL1, GTF2F1, HAND1, HCFC1, HDAC1, HMGN3, HSPA1L, JUN, JUND, KAT2A, KLF1, KLF12, KLF2, KLF3, KLF4, KLF5, KLF6, KLF7, MBD2, MTHFD1, MXI1, MYOG, NANOS1, NF1, NFE2, NFIA, NFIB, NFIC, NFIX, NNT, NR2C2, NR2E1, NRL, ODC1, PHF8, PIR, PML, POLR2A, POLR3G, RAD21, RBBP5, RCOR1, SALL4, SIN3A, SMAP2, SMARCA4, SMARCB1, SMARCC1, SMC3, SMPX, SP1, SP2, SP3, SREBF1, SREBF2, SUPT20H, SUZ12, TAF1, TCF12, TEAD2, TFAP2A, TFAP2C, TFCP2, THAP1, TLX1, TRIM21, UBTF, XRCC4, ZBTB14, ZBTB33, ZFX, ZMIZ1, ZNF143, ZNF274, ZNF704

Column: pgen.1012351.s012.xlsx-Lost_peak_motifs-Feature_annotation_for_results1; pgen.1012351.s012.xlsx-Lost_peak_motifs-Feature_annotation_for_results2
Genes (39): ARID3A, ATF3, BACH1, BACH2, BATF, BCL3, CEBPB, EP300, FOS, FOSB, FOSL1, FOSL2, FOXM1, GATA2, IRF1, JDP2, JUN, JUNB, JUND, MAFK, MEF2A, MYC, NFATC1, NFE2, NFIC, NFYB, PBX3, RCOR1, SIN3A, SMARCC1, SP1, SP4, STAT3, TCF12, TCF7L2, TP53, TP63, TP73, TRIM28

Column: pgen.1012351.s013.xlsx-LaBarge_Lum-Basal_Sig_K-means-Unnamed_0
Genes (268): ABTB3, ACSL1, ADAM19, AKR1C2, ALDH1A3, ANGPTL4, ANO1, ANPEP, ANXA8, ANXA8L1, ARHGAP22, ARHGDIB, ARHGEF4, AXL, B4GALT5, BASP1, BCAT1, BID, BIRC3, BLCAP, BNC1, BPGM, C3, CA12, CALML3, CASP1, CCDC8, CCL28, CCND2, CD24, CDCA7, CDH13, CDKN2B, CEACAM1, CGN, CLCA2, CLDN1, CLDN7, CMTM7, COL12A1, COL16A1, COL17A1, COL4A5, COL4A6, COL5A2, COL7A1, CPS1, CRYAB, CST6, CSTA, CTNNAL1, CTSD, CXCL1, CXCL16, CYB5A, CYP1B1, DKK3, DSC3, DST, DUOX1, DUSP6, EFNB1, EHF, ELF3, EMP1, ENC1, EPAS1, EPCAM, ERBB3, ERCC1, ETS2, EVPL, FAP, FARP1, FAT1, FAT2, FBLN1, FBN2, FERMT1, FEZ1, FLRT2, FLRT3, FMNL2, FOXC1, FST, FUT3, GABRP, GBP6, GDF15, GJA1, GJB3, GPC1, GPC4, GPRC5A, GRHL1, HAS3, HLA-B, HOMER2, HTRA1, IDH2, IFI16, IGFBP2, IGFBP3, IGFBP6, IGFBP7, IKBIP, IL20RB, INPP5D, IRF1, IRX4, ITGA2, ITGA3, ITGA4, ITGA6, ITGB4, JAG1, JAG2, KITLG, KLHL13, KLK6, KLK7, KRT14, KRT23, KRT5, KRT8, KRT80, KRT81, LAMA1, LAMA3, LAMB3, LCN2, LIF, LIMA1, LPAR1, LPAR3, LRRC8C, LTBP1, MAL2, MALL, MAOA, MAPK13, MARCKSL1, MFAP2, MGP, MLLT11, MLPH, MMP28, MRC2, MTSS1, MUC1, MX1, MYLK, MYO1B, MYO5B, MYO5C, NAV1, NCCRP1, NDRG1, NDRG2, NEBL, NGFR, NHERF1, NIPAL4, NRG1, NRP1, NT5E, NTN4, NXN, OAS2, OSGIN2, PARD6G, PC, PCDH7, PHLDB1, PKIB, PKP1, PLAT, PLCG2, PLCH2, PLEK2, PLS1, PLSCR1, PLXNB1, PNLIPRP3, PNPLA2, PPP1R14A, PRICKLE2, PRNP, PROCR, PRSS3, PRSS8, PSMB8, PTHLH, PTPN13, QSOX1, RAB11FIP1, RAB25, RAB31, RAB38, RARRES1, RBM47, REPIN1, RGS12, RHOV, RIPK2, RTTN, RXRA, S100A2, S100A9, SAA1, SAA2, SCARA3, SCD5, SDC1, SDK2, SEMA3F, SEMA4B, SERPINE1, SFN, SH3PXD2A, SH3TC1, SHC1, SHROOM3, SLC11A2, SLC20A1, SLC25A23, SLC39A8, SLC44A2, SLC5A6, SLC6A14, SLC7A5, SLPI, SMTN, SNAI2, SORL1, SORT1, SPHK1, SPINT1, SRGAP3, SRPK2, SRPX, ST3GAL4, ST6GALNAC2, SYTL2, TCIRG1, TCN1, TFPI2, TGFB2, TIMP2, TMEM45A, TMTC1, TP63, TPM2, TRIM2, TRIM29, TSPAN13, TTC9, TUFT1, VEGFC, VIM, VSNL1, VTCN1, VWA1, WFDC2, WWC1, ZNF219, ZNF503, ZNF618
